Paper: PMC5295585
Source: Rummagene, which extracts columns of genes from supplementary tables. Genes are given as human symbols even where the study used another organism, and not in the table's order.

Column: 355TableS3.xlsx-Sheet2-Unnamed_1
Caption: Click here for additional data file
Genes (16): RPN2 RPL28 PLAA HK1 ORC4 PSMC1 DCPS UQCRC2 EIF4E CDC5L SUPV3L1 BUD31 IPPK PES1 CDC34 CCN1
